Source: Rummagene, which extracts columns of genes from supplementary tables. Genes are given as human symbols even where the study used another organism, and not in the table's order.

Genes (5): SRI, MSX1, TLE4, SMC2, PSIP1
Column: 41598_2025_Article_13575.nxml-Table_3-Gene; 41598_2025_Article_13575.nxml-Table_4-Gene

Paper: PMC12368170
